Gene lists read by software from the paper's tables and supplementary files (Rummagene). Names were converted to human gene symbols, whatever the organism studied; row order is not kept.

Genes (100): ABTB1, ADA2, AKNA, ARHGAP25, ARHGAP9, ARHGEF6, ARRDC5, ATG16L2, BTN3A1, C11orf21, CALCOCO1, CD3E, CD6, CELF2, CYLD, CYTH1, CYTH4, DGKA, DOCK2, DPEP2, ERMN, EVI2A, EVI2B, EZH1, FGR, FLI1, FYN, GAB3, GIMAP1, GIMAP4, GIMAP5, GIMAP6, GIMAP7, GIMAP8, GIT2, GNG2, GYPC, HCLS1, HECA, HVCN1, IFFO1, IFI16, IL10RA, IL16, IRAG2, JAK3, KCNA3, LAPTM5, LCP2, LMBR1L, LSP1, MAST3, MOB3A, MYO1F, NCOR2, NHSL2, NLRC3, PBXIP1, PIK3IP1, PLCB2, PLEKHO1, PLXNC1, POU2F2, POU6F1, PPP1R16B, PSTPIP1, PTPRC, RASA4, RASAL3, RASGRP2, RASSF2, RFTN1, RIPOR2, S1PR1, SELPLG, SH2D3C, SLA, SLC12A6, SLC9A9, SMAP2, SPOCK2, SSH2, SYNE1, SYT11, TAGAP, THEMIS, THEMIS2, TMEM273, TMEM71, TNFRSF1B, TRIM22, TSPAN32, UBA7, USP4, VSIR, WIPF1, YPEL3, ZAP70, ZEB2, ZNF831
Column: CAM4-14-e70836-s007.xlsx-Sheet1-NLRP1_coexpressed_genes

Paper: PMC12001265
